Source: Rummagene, which extracts columns of genes from supplementary tables. Genes are given as human symbols even where the study used another organism, and not in the table's order.

Genes (18): TM6SF2, PLPPR4, NCAN, PNPLA3, ABO, MBOAT7, HNF1A, SLC38A8, PPARG, FTO, HFE, ENPP1, LCP1, PPP1R3B, LIPA, LYPLAL1, LPIN1, GCKR
Column: IJPO-17-e12917-s001.docx-1-Nearest_Gene
Caption: ALT, GGT and ferritin compared to those peers without MAFLD (p < 0.05). Table **S1**  Appendix S1. Supporting Information  Click here for additional data file

Genes (16): ABO, HNF1A, HFE, FTO, ENPP1, NCAN, GCKR, TM6SF2, PNPLA3, LPIN1, PPARG, LYPLAL1, LCP1, MBOAT7, LIPA, SLC38A8
Column: IJPO-17-e12917-s001.docx-2-SNP_1
Caption: ALT, GGT and ferritin compared to those peers without MAFLD (p < 0.05). Table **S1**  Appendix S1. Supporting Information  Click here for additional data file

Paper: PMC9541234
